Source: Rummagene, which extracts columns of genes from supplementary tables. Genes are given as human symbols even where the study used another organism, and not in the table's order.

Genes (5): MPG, AZGP1, KNG1, AMBP, CD59
Column: ijms-13-09489.nxml--Protein_Entry_Name; ijms-13-09489.nxml--Urinary_Proteins
Caption: protein cluster was barely detected in the 2-DE profiles of the patients’ urine samples. **Table 2**  Mean percentage of volume contribution of urinary proteinsControl (n = 11)AAGZAGCD59KNGIGKCAMBPIGHG3

Paper: PMC3431808
